Paper: PMC12154101
Source: Rummagene, which extracts columns of genes from supplementary tables. Genes are given as human symbols even where the study used another organism, and not in the table's order.

Column: ijms-26-05115.nxml-Table_1-Human_Gene
Genes (18): KIFC1, HMGB2, TOP2A, MCM5, PCNA, MCM2, KPNA2, IGF2BP2, APEX1, LITAF, RCC2, LMNB2, CCNA2, RPA2, CCNE1, VRK1, H2AZ2, NOL4
